Paper: PMC11536471
Gene lists read by software from the paper's tables and supplementary files (Rummagene). Names were converted to human gene symbols, whatever the organism studied; row order is not kept.

Column: mmc3.docx-0-Gene
Genes (21): IDH2, PPM1D, TP53, KRAS, ASXL1, MPL, CBL, IDH1, SETBP1, BRCC3, U2AF1, NRAS, DNMT3A, TET2, KIT, GNAS, ETNK1, SF3B1, ASXL2, JAK2, GNB1

Column: mmc4.docx-0-Gene
Genes (11): JAK2, TET2, GNB1, DNMT3A, GNAS, TP53, CBL, SF3B1, SRSF2, ASXL1, PPM1D
